Gene lists read by software from the paper's tables and supplementary files (Rummagene). Names were converted to human gene symbols, whatever the organism studied; row order is not kept.

Genes (5): IFNB1, CXCL9, CCL2, ISG15, CXCL10
Column: crc-25-0314_supplementary_table_s2_suppst2.docx-0-Probe

Paper: PMC12308172
